Paper: PMC4381749
Gene lists read by software from the paper's tables and supplementary files (Rummagene). Names were converted to human gene symbols, whatever the organism studied; row order is not kept.

Column: v1.xml-TABLE_1-PKD_SUBSTRATE
Genes (9): CERT1, CREB1, DLEC1, HDAC5, HDAC7, MAP4K1, MYBPC3, TLR5, TRPV1
